Paper: PMC12214519
Source: Rummagene, which extracts columns of genes from supplementary tables. Genes are given as human symbols even where the study used another organism, and not in the table's order.

Column: 41598_2025_7453_MOESM1_ESM.docx-1-Gene_Symbol
Genes (55): ACACA, ACAT1, ACSL1, ACSL3, ACSL5, ACSL6, ACTB, ADCY3, ADCY6, ADCY9, AKR1B1, ATF4, AUH, BAX, BID, BMP15, CASP3, CASP9, CAT, CD36, CD40, EGFR, ELOVL1, ELOVL5, ELOVL6, FASN, GADD45A, GAPDH, GDF9, GFPT2, GLRX2, HSPA1A, HSPA5, IMPDH1, IMPDH2, KEAP1, LIPE, LPL, NANOG, NOS3, NPPC, NPR2, NRP1, NRP2, PNLIPRP2, PNPLA2, SLC2A1, SLC2A3, SLC2A4, SLC2A5, SOX2, SREBF1, TXNRD1, VCAN, VEGFA
